Paper: PMC12906242
Source: Rummagene, which extracts columns of genes from supplementary tables. Genes are given as human symbols even where the study used another organism, and not in the table's order.

Column: IJOG-2026-2000690-s001.docx-1-Gene_Symbol
Genes (14): PPOX, SLC7A1, NAV2, NNT, GTF2F1, LATS1, CASP8AP2, KRT14, MCAM, NIN, DNMT1, TRAP1, KCNK7, NR4A3
